Source: Rummagene, which extracts columns of genes from supplementary tables. Genes are given as human symbols even where the study used another organism, and not in the table's order.

Genes (10): GAPDH NOTCH1 OPRM1 SNAI1 SNAI2 SNAI3 TWIST1 WNT1 ZEB1 ZEB2
Column: CAC2-43-365-s002.docx-0-Gene

Paper: PMC10009666
